Paper: PMC10622445
Gene lists read by software from the paper's tables and supplementary files (Rummagene). Names were converted to human gene symbols, whatever the organism studied; row order is not kept.

Column: 41598_2023_46299_MOESM1_ESM.docx-2-Exposure; 41598_2023_46299_MOESM1_ESM.docx-3-Outcome
Caption: We selected summary statistics data on the concentrations of 4**1**  Supplementary Tables
Genes (21): KITLG IL5 IL7 CXCL9 MIF CCL7 CCL2 IL18 CCL27 IL6 HGF IL10 CXCL10 CCL5 IL2 IL17A IL9 TNFSF10 IL4 IL13 VEGFA
